Paper: PMC4180767
Gene lists read by software from the paper's tables and supplementary files (Rummagene). Names were converted to human gene symbols, whatever the organism studied; row order is not kept.

Column: v1.xml-Table_1-Candidate_Gene
Genes (8): CFH, HLA-A, HLA-DQB1, HLA-DRB1, HORMAD2, MTMR3, PSMB8, TNFSF13
